Paper: PMC12397169
Gene lists read by software from the paper's tables and supplementary files (Rummagene). Names were converted to human gene symbols, whatever the organism studied; row order is not kept.

Column: 10735_2025_10544_MOESM3_ESM.xlsx-Sheet1-Unnamed_1
Genes (568): AATF, ABL1, ACAA2, ACKR3, ACVR1, ACVR1B, ADORA1, AEN, AGT, AGTR2, AIFM1, AKT1, ANXA6, APAF1, APPL1, AR, ARHGEF2, ARL6IP5, ARMC10, ARRB2, ASAH2, ATF3, ATF4, ATM, ATP2A1, ATP2A3, ATP5IF1, AVP, BAD, BAG3, BAG5, BAG6, BAK1, BAX, BBC3, BCAP31, BCL10, BCL2, BCL2A1, BCL2L1, BCL2L10, BCL2L11, BCL2L12, BCL2L14, BCL2L2, BCL3, BCLAF1, BDKRB2, BDNF, BECN1, BID, BIK, BIRC6, BLOC1S2, BMF, BMP4, BMP5, BMPR1B, BNIP3, BNIP3L, BOK, BRCA1, BRCA2, BRSK2, BTK, CAAP1, CASP1, CASP10, CASP12, CASP2, CASP3, CASP4, CASP5, CASP8, CASP8AP2, CASP9, CAV1, CCAR2, CCK, CD14, CD24, CD27, CD28, CD38, CD3E, CD44, CD5, CD70, CD74, CDIP1, CDKN1A, CDKN2D, CEBPB, CFLAR, CHAC1, CHCHD10, CHEK2, CIB1, CIDEB, CLU, COA8, COL2A1, CRADD, CREB3, CREB3L1, CRH, CRIP1, CSF2, CSNK2A1, CSNK2A2, CTH, CTNNA1, CTSC, CTTN, CUL1, CUL2, CUL3, CUL4A, CUL5, CX3CL1, CX3CR1, CXCL12, CYLD, CYP1B1, DAB2IP, DAP, DAP3, DAPK1, DAPK2, DAPK3, DAPL1, DAXX, DBH, DCC, DDIAS, DDIT3, DDIT4, DDX3X, DDX47, DDX5, DEDD, DEDD2, DELE1, DEPTOR, DIABLO, DIDO1, DNAJA1, DNAJC10, DNM1L, DPF2, DYRK2, E2F1, E2F2, EDA2R, EIF2AK3, ELL3, ENO1, EP300, EPHA2, EPO, ERBB3, ERCC6, ERN1, ERN2, ERO1A, ERP29, EYA1, EYA2, EYA3, EYA4, FADD, FAF1, FAIM, FAIM2, FAM162A, FAS, FASLG, FASTK, FBH1, FBXW7, FEM1B, FGA, FGB, FGF10, FGFR1, FGFR3, FGG, FHIT, FIGNL1, FIS1, FNIP2, FSTL1, FXN, FYN, FZD9, G0S2, GABARAP, GATA1, GATA4, GCLM, GDNF, GFRAL, GGCT, GHITM, GNAI2, GNAI3, GPER1, GPX1, GRINA, GSDME, GSK3A, GSK3B, GSKIP, GSTP1, GZMB, HDAC1, HERPUD1, HGF, HIC1, HIF1A, HINT1, HIP1, HIP1R, HIPK1, HIPK2, HMGB2, HMOX1, HNRNPK, HRAS, HRK, HSPA1A, HSPA1B, HSPB1, HTRA2, HTT, HYAL2, HYOU1, ICAM1, IFI16, IFI27, IFI27L1, IFI27L2, IFI6, IFNB1, IFNG, IGF1, IKBKE, IL12A, IL19, IL1A, IL1B, IL2, IL20RA, IL33, IL4, IL6R, IL7, INCA1, ING2, ING5, INHBA, INHBB, INS, ITGA6, ITGAM, ITGAV, ITM2C, ITPR1, ITPRIP, IVNS1ABP, JAK2, JMY, JUN, KDM1A, KITLG, KRT18, KRT8, LCK, LGALS12, LGALS3, LRRK2, LTBR, LY96, MADD, MAEL, MAGEA3, MAP2K5, MAP3K5, MAPK7, MAPK8, MAPK8IP1, MAPK8IP2, MAPK9, MARCHF7, MAZ, MCL1, MDM2, MELK, MFF, MIF, MKNK2, MLH1, MLLT11, MMP9, MNT, MOAP1, MPV17L, MSH2, MSH6, MSX1, MUC1, MUL1, MYBBP1A, NACC2, NANOS3, NBN, NCK1, NCK2, NDUFA13, NDUFS3, NFATC4, NFE2L2, NGF, NGFR, NHERF1, NKX3-1, NLE1, NME5, NMT1, NOC2L, NOG, NOL3, NONO, NOS3, NOX1, NR4A2, NUPR1, OPA1, P2RX4, P2RX7, P4HB, PAK2, PAK5, PARK7, PARP1, PARP2, PAWR, PCGF2, PDCD10, PDCD5, PDCD6, PDIA3, PDK1, PDK2, PDPK1, PDX1, PEA15, PELI3, PERP, PF4, PHIP, PHLDA3, PIAS4, PIDD1, PIH1D1, PIK3R1, PINK1, PLAGL2, PLAUR, PLEKHF1, PLSCR3, PMAIP1, PML, POLB, POU4F1, POU4F2, PPARD, PPIA, PPIF, PPM1F, PPP1CA, PPP1R13B, PPP1R15A, PPP2R1B, PPP3CC, PPP3R1, PRDX2, PRELID1, PRKCA, PRKCD, PRKDC, PRKN, PRKRA, PRODH, PSEN1, PSMD10, PSME3, PTEN, PTGIS, PTH, PTPMT1, PTPN1, PTPN2, PTPRC, PTTG1IP, PYCARD, QARS1, RACK1, RAF1, RB1, RB1CC1, RBCK1, RELA, RET, RFFL, RHOT1, RHOT2, RIPK1, RIPK3, RNF183, RNF186, RNF34, RNF41, RPL11, RPL26, RPS27L, RPS3, RPS6KB1, RPS7, RRP8, RTKN2, RTL10, S100A8, S100A9, SCG2, SCN2A, SCRT2, SELENOK, SELENOS, SENP1, SEPTIN4, SERINC3, SERPINE1, SFN, SFPQ, SFRP1, SFRP2, SGMS1, SGPL1, SGPP1, SH3RF1, SHH, SHISA5, SIAH1, SIAH2, SIRT1, SIVA1, SKIL, SLC25A5, SLC35F6, SMAD3, SNAI1, SNAI2, SNW1, SOD1, SOD2, SORT1, SP100, SRC, SRPX, SST, SSTR3, STK11, STK24, STK25, STK3, STK4, STRADB, STX4, STYXL1, SYVN1, TAF9, TAF9B, TCF7L2, TERT, TFDP1, TFDP2, TFPT, TGFB1, TGFB2, TGFBR1, THBS1, TICAM1, TICAM2, TIMM50, TIMP3, TLR3, TLR4, TM2D1, TMBIM1, TMBIM6, TMC8, TMEM102, TMEM109, TMEM117, TMEM14A, TMEM161A, TNF, TNFAIP3, TNFRSF10A, TNFRSF10B, TNFRSF10C, TNFRSF12A, TNFRSF1A, TNFRSF1B, TNFRSF25, TNFSF10, TNFSF12, TOPORS, TP53, TP53BP2, TP63, TP73, TPD52L1, TPT1, TRADD, TRAF1, TRAF2, TRAF7, TRAP1, TRIAP1, TRIB3, TRIM32, TRIM39, TXNDC12, TYROBP, UACA, UBB, UBE2K, UBE4B, UBQLN1, UMOD, UNC5B, URI1, USP28, USP47, VDAC2, VNN1, WDR35, WNT4, WWOX, XBP1, YAP1, YBX3, YWHAB, YWHAE, YWHAG, YWHAH, YWHAQ, YWHAZ, ZC3HC1, ZDHHC3, ZMYND11, ZNF205, ZNF385A, ZNF385B, ZNF622, ZSWIM2

Column: 10735_2025_10544_MOESM3_ESM.xlsx-Sheet1-Unnamed_2
Genes (51): AIM2, BAK1, BAX, CASP1, CASP3, CASP4, CASP5, CASP6, CASP8, CASP9, CHMP2A, CHMP2B, CHMP3, CHMP4A, CHMP4B, CHMP4C, CHMP6, CHMP7, CYCS, ELANE, GPX4, GSDMA, GSDMB, GSDMC, GSDMD, GSDME, GZMB, HMGB1, IL18, IL1A, IL1B, IL6, IRF1, IRF2, NLRC4, NLRP1, NLRP2, NLRP3, NLRP6, NLRP7, NOD1, NOD2, PJVK, PLCG1, PRKACA, PYCARD, SCAF11, TIRAP, TNF, TP53, TP63

Column: 10735_2025_10544_MOESM3_ESM.xlsx-Sheet1-Unnamed_3
Genes (87): ABCC1, ACACA, ACO1, ACSF2, ACSL1, ACSL3, ACSL4, ACSL5, ACSL6, AIFM2, AKR1C1, AKR1C2, AKR1C3, ALOX12, ALOX15, ALOX5, ATG5, ATG7, ATP5MC3, BACH1, CARS1, CBS, CD44, CHAC1, CISD1, CP, CRYAB, CS, CYBB, DPP4, EMC2, FADS2, FANCD2, FDFT1, FTH1, FTL, FTMT, G6PD, GCLC, GCLM, GLS2, GOT1, GPX4, GSS, HMGCR, HMOX1, HSBP1, HSPB1, IREB2, KEAP1, LPCAT3, MAP1LC3A, MAP1LC3B, MAP1LC3C, MT1G, NCOA4, NFE2L2, NFS1, NOX1, NQO1, OTUB1, PCBP1, PCBP2, PEBP1, PGD, PHKG2, PRNP, PROM2, PTGS2, RPL8, SAT1, SAT2, SLC11A2, SLC1A5, SLC39A14, SLC39A8, SLC3A2, SLC40A1, SLC7A11, SQLE, STEAP3, TF, TFRC, TP53, VDAC2, VDAC3, ZEB1

Column: 10735_2025_10544_MOESM3_ESM.xlsx-Sheet1-Unnamed_4
Genes (365): ABL1, ABL2, ACER2, ADRA1A, ADRB2, AKT1, AMBRA1, ATF6, ATG101, ATG13, ATG14, ATG2A, ATG2B, ATG5, ATG7, ATM, ATP13A2, ATP6V0A1, ATP6V0A2, ATP6V0B, ATP6V0C, ATP6V0D1, ATP6V0D2, ATP6V0E1, ATP6V0E2, ATP6V1A, ATP6V1B1, ATP6V1B2, ATP6V1C1, ATP6V1C2, ATP6V1D, ATP6V1E1, ATP6V1E2, ATP6V1G1, ATP6V1G2, ATP6V1H, AUP1, BAD, BAG3, BCL2, BCL2L11, BECN1, BMF, BNIP3, BNIP3L, BOK, C9orf72, CALCOCO2, CAMKK2, CAPN1, CAPNS1, CASP1, CASP3, CDC37, CDK5, CDK5R1, CHMP4A, CHMP4B, CISD2, CLEC16A, CLN3, CLU, CPTP, CSNK2A2, CTSA, CTTN, DAP, DAPK1, DAPK2, DAPK3, DAPL1, DCN, DDIT3, DDRGK1, DEPDC5, DEPP1, DHRSX, DNM1L, DRAM1, DRAM2, EEF1A1, EEF1A2, EIF2AK4, EIF4G1, EIF4G2, ELAPOR1, EP300, EPM2A, ERCC4, ERN1, EXOC1, EXOC4, EXOC7, EXOC8, FBXL2, FBXO7, FBXW7, FEZ1, FEZ2, FLCN, FOXK1, FOXK2, FOXO1, FOXO3, FTH1, FTL, FYCO1, FZD5, GAPDH, GATA4, GBA1, GFAP, GNAI3, GOLGA2, GPR137, GPR137B, GPSM1, GSK3A, GSK3B, HAX1, HDAC6, HERC1, HGF, HIF1A, HMGB1, HMOX1, HSP90AA1, HSPA8, HSPB1, HSPB8, HTR2B, HTRA2, HTT, HUWE1, IFI16, IFNG, IKBKG, IL10, IL10RA, IL4, IRGM, ITPR1, KAT5, KAT8, KDM4A, KDR, KEAP1, KIF25, KLHL22, KLHL3, LACRT, LAMP1, LAMP2, LAMP3, LAMTOR1, LAMTOR2, LAMTOR3, LAMTOR4, LAMTOR5, LARP1, LEP, LEPR, LGALS8, LRRK2, LRSAM1, LZTS1, MAP1LC3A, MAP1LC3B, MAP1LC3C, MAP3K7, MAPK15, MAPK3, MAPK8, MAPT, MCL1, MEFV, MET, MFN2, MFSD8, MID2, MLST8, MT3, MTCL1, MTCL2, MTCL3, MTDH, MTM1, MTMR3, MTMR4, MTMR8, MTMR9, MTOR, NCOA4, NEDD4, NLRP6, NOD1, NOD2, NPC1, NPRL2, NRBP2, NUPR1, OPTN, ORMDL3, OSBPL7, PAFAH1B2, PARK7, PHB2, PHF23, PIK3C2A, PIK3C3, PIK3CA, PIK3CB, PIK3R2, PIM2, PINK1, PIP4K2A, PIP4K2B, PIP4K2C, PJVK, PLEKHF1, PLK2, PLK3, POLDIP2, PRKAA1, PRKAA2, PRKAB1, PRKAB2, PRKACA, PRKAG1, PRKAG2, PRKAG3, PRKD1, PRKN, PSAP, PTPN22, PYCARD, QSOX1, RAB39B, RAB3GAP1, RAB3GAP2, RAB7A, RAB8A, RALB, RASIP1, RB1CC1, RETREG1, RETREG3, RHEB, RIPK2, RMC1, RNF152, RNF41, RNF5, ROCK1, RPTOR, RRAGA, RRAGB, RRAGC, RRAGD, RUBCN, RUFY4, SCFD1, SCOC, SEC22B, SESN1, SESN2, SESN3, SH3BP4, SH3GLB1, SIRT1, SIRT2, SLC38A9, SMCR8, SMG1, SNCA, SNRNP70, SNX32, SNX5, SNX6, SPTLC1, SPTLC2, SQSTM1, SREBF1, SREBF2, STAT3, STBD1, STING1, STK11, STUB1, SUPT5H, SVIP, SYNPO2, TAB2, TAB3, TBC1D14, TBC1D25, TBK1, TEX264, TFEB, TICAM1, TIGAR, TLK2, TMEM150A, TMEM150B, TMEM150C, TMEM39A, TMEM39B, TMEM59, TOMM7, TP53, TP53INP1, TP53INP2, TPCN1, TPCN2, TREM2, TRIB3, TRIM13, TRIM14, TRIM21, TRIM22, TRIM27, TRIM34, TRIM38, TRIM5, TRIM6, TRIM65, TRIM68, TRIM8, TRIML1, TRIML2, TSC1, TSC2, TSPO, UBA5, UBQLN1, UBQLN2, UBQLN4, UCHL1, UFC1, UFL1, UFM1, ULK1, USP10, USP13, USP30, USP33, USP36, UVRAG, VDAC1, VPS13C, VPS13D, VPS26A, VPS26B, VPS35, WAC, WASHC1, WDFY3, WDR24, WDR41, WDR6, WDR81, WIPI2, ZC3H12A, ZKSCAN3, ZMPSTE24

Column: 10735_2025_10544_MOESM3_ESM.xlsx-Sheet1-Unnamed_5
Genes (94): AIFM1, ALOX15, BAX, BCL2, BID, BIRC2, BIRC3, CAMK2B, CAPN1, CAPN2, CASP1, CASP8, CFLAR, CHMP1A, CHMP2A, CHMP2B, CHMP4A, CHMP4B, CHMP4C, CHMP5, CHMP6, CHMP7, CYBB, CYLD, DNM1L, EIF2AK2, FADD, FAF1, FAS, FASLG, FTH1, FTL, GLUD1, GLUD2, HMGB1, HSP90AA1, IFNAR1, IFNAR2, IFNB1, IFNG, IFNGR1, IFNGR2, IL1A, IL1B, IL33, IRF9, JAK1, JAK2, JAK3, MAPK8, MLKL, NLRP3, PARP1, PGAM5, PLA2G4A, PPIA, PPID, PYCARD, RBCK1, RIPK1, RIPK3, RNF31, SHARPIN, SMPD1, SPATA2, SQSTM1, STAT1, STAT2, STAT3, STAT4, STAT5A, STAT5B, STAT6, TICAM1, TLR3, TLR4, TNF, TNFAIP3, TNFRSF10A, TNFRSF10B, TNFRSF1A, TNFSF10, TRADD, TRAF2, TRAF5, TRPM7, TYK2, USP21, VDAC1, VDAC2, VDAC3, VPS4A, XIAP, ZBP1

Column: 10735_2025_10544_MOESM3_ESM.xlsx-Sheet1-Unnamed_6
Genes (14): ATP7A, ATP7B, CDKN2A, DLAT, DLD, FDX1, GCSH, GLS, LIAS, LIPT1, MTF1, PDHA1, PDHB, SLC31A1

Column: 10735_2025_10544_MOESM3_ESM.xlsx-Sheet1-Unnamed_7
Genes (6): ADPRS, AIFM1, HSPA1A, MIF, OGG1, RNF146

Column: 10735_2025_10544_MOESM3_ESM.xlsx-Sheet1-Unnamed_8
Genes (12): ATG5, ATG7, BECN1, CDC42, CDH1, CTNNA1, CYBB, MYH14, RHOA, RNF146, RUBCN, UVRAG

Column: 10735_2025_10544_MOESM3_ESM.xlsx-Sheet1-Unnamed_9
Genes (24): ACTB, ACTN4, CD2AP, CNOT1, DSTN, EPAS1, FLNA, FLNB, GYS1, IQGAP1, LRPPRC, MYH10, MYL6, NCKAP1, NDUFA11, NDUFC1, NDUFS1, NDUFS2, NUBPL, OXSM, RPN1, SLC3A2, SLC7A11, TLN1

Column: 10735_2025_10544_MOESM3_ESM.xlsx-Sheet1-Unnamed_10
Genes (321): ABHD2, ABHD4, ABL1, ADCY10, AFP, AKT1, AKT2, AKT3, ANGPTL2, ANGPTL4, ANKRD13C, ANXA5, APOBEC3G, AR, ARHGEF7, ATF4, BAD, BAG1, BAK1, BAX, BCAR1, BCL2, BCL2L1, BCL2L11, BCL2L15, BDNF, BID, BIRC3, BIRC5, BMF, BMP6, BNIP3, BNIP3L, BRAF, BRCA2, BRMS1, BSG, BST2, CALR, CASP10, CASP3, CASP6, CASP8, CASP9, CAV1, CBL, CCAR2, CCDC178, CCN1, CCN2, CCN6, CCND1, CCR7, CD151, CD24, CD36, CD44, CD63, CDCP1, CDH1, CDH2, CDH3, CDK11A, CDK11B, CDKN1A, CDKN1B, CDKN2A, CDKN3, CEACAM1, CEACAM3, CEACAM5, CEACAM6, CEBPB, CEMIP, CFLAR, CHEK2, CLDN1, CLU, COL13A1, COL4A2, CPEB2, CPT1A, CRYAB, CSNK2A1, CSPG4, CTNNB1, CTNND1, CTTN, CXCL12, CXCL8, CXCR4, CYCS, DAP3, DAPK1, DAPK2, DOCK1, E2F1, EDA2R, EDIL3, EEF1A1, EEF2K, EGF, EGFR, EIF2AK3, ELANE, ELK1, EPHA2, EPHB6, ERBB2, ETV4, EZH2, FADD, FAS, FASLG, FASN, FGF2, FN1, GDF2, GLI2, GLO1, GLUD1, GRHL2, HAVCR2, HGF, HIF1A, HK2, HMCN1, HMGA1, HMOX1, HRAS, HRC, HSP90B1, HTRA1, IFI27, IGF1, IGF1R, IL17A, IL1RAP, IL6, ILK, INHBB, IQGAP1, ITGA2, ITGA3, ITGA4, ITGA5, ITGA6, ITGA8, ITGAV, ITGB1, ITGB3, ITGB4, ITPRIP, KDM3A, KDR, KL, KLF12, KRAS, LAMA3, LAMB3, LAMC2, LATS1, LGALS1, LGALS3, LMO3, LPAR1, LRP1, LTB4R2, LTF, MAP2K1, MAPK1, MAPK11, MAPK3, MAPK8, MAVS, MCL1, MDM2, MEGF11, MET, MGAT5, MMP11, MMP13, MMP2, MMP9, MNX1, MSLN, MTA1, MTDH, MTOR, MUC1, MYBBP1A, MYC, MYH9, MYO5A, NAT1, NFE2L2, NOTCH1, NOTCH3, NOX4, NQO1, NRAS, NTF3, NTRK1, NTRK2, OLFM3, PAK1, PAK2, PAK3, PAK4, PARP1, PBK, PDCD4, PDGFB, PDGFRB, PDK4, PHLDA2, PIK3CA, PIK3CB, PIK3CG, PIK3R1, PIK3R2, PIK3R3, PIN1, PLAT, PLAU, PLAUR, PLG, PLK1, PPARG, PPP1R13B, PPP2CA, PPP2R1A, PPP2R2A, PPP2R2D, PPP2R5A, PRDX4, PRKACA, PRKCA, PRKCI, PRKCQ, PRP4K, PTEN, PTGS2, PTHLH, PTK2, PTK2B, PTK6, PTPN1, PTPN11, PTRH2, PYCARD, RAC1, RAD9A, RAF1, RANBP9, RB1, RBL2, RELA, RHOA, RHOB, RHOG, RIPK1, ROCK1, RPS6KB1, S100A4, SATB1, SDCBP, SEMA7A, SERPINA1, SESN1, SESN2, SESN3, SFN, SHC1, SIK1, SIK2, SIRPA, SIRT1, SIRT3, SKP2, SLC2A1, SMAD4, SNAI2, SOD2, SP1, SPIB, SPINK1, SRC, STAT3, STK11, TCF7L2, TGFB1, THBS1, TIMP1, TLE1, TLE5, TLN1, TLR3, TNFRSF10B, TNFRSF12A, TNFRSF1A, TNFSF10, TP53, TPM1, TRAF2, TRIM31, TSG101, TUBB3, TWIST1, UBE2C, VEGFA, VPS37A, VTN, XIAP, YAP1, YWHAZ, ZBTB7A, ZEB1, ZEB2, ZNF304, ZNF32

Column: 10735_2025_10544_MOESM3_ESM.xlsx-Sheet1-Unnamed_11
Genes (7): CAMP, ELANE, MIA, MMP1, MPO, PADI4, SLC8A1

Column: 10735_2025_10544_MOESM3_ESM.xlsx-Sheet1-Unnamed_12
Genes (219): ABCA2, ABCB9, ACP2, ACP5, ADGRE2, AGA, AP1B1, AP1G1, AP1M1, AP1M2, AP1S1, AP1S2, AP1S3, AP3B1, AP3B2, AP3D1, AP3M1, AP3M2, AP3S1, AP3S2, AP4B1, AP4E1, AP4M1, AP4S1, ARF1, ARL8B, ARSA, ARSB, ARSG, ASAH1, ATP10B, ATP13A2, ATP6AP1, ATP6V0A1, ATP6V0A2, ATP6V0A4, ATP6V0B, ATP6V0C, ATP6V0D1, ATP6V0D2, ATP6V1H, BLK, BLOC1S1, BLOC1S2, BORCS5, BORCS6, BTK, CBL, CD164, CD300A, CD63, CD68, CD84, CHGA, CLN3, CLN5, CLNK, CLTA, CLTB, CLTC, CLTCL1, CLU, CPLX2, CTNS, CTSA, CTSB, CTSC, CTSD, CTSE, CTSF, CTSG, CTSH, CTSK, CTSL, CTSO, CTSS, CTSV, CTSW, CTSZ, DEF8, DNASE2, DNASE2B, ENTPD4, FER, FERRY3, FES, FGR, FLCN, FOXF1, FTH1, FTL, FUCA1, GAA, GAB2, GALC, GALNS, GATA2, GBA1, GCC2, GGA1, GGA2, GGA3, GLA, GLB1, GM2A, GNPTAB, GNPTG, GNS, GUSB, HDAC6, HEXA, HEXB, HGS, HGSNAT, HMOX1, HPS6, HSPA8, HYAL1, IDS, IDUA, IGF2R, IL13, IL13RA2, IL4, IL4R, KIF1B, KIT, KXD1, LAMP1, LAMP2, LAMP3, LAMTOR1, LAPTM4A, LAPTM4B, LAPTM5, LAT, LAT2, LGALS9, LGMN, LIPA, LRRK2, LYN, M6PR, MAN2B1, MANBA, MAP1LC3A, MAP6, MCOLN1, MFSD8, MILR1, MRGPRX2, MT3, MYH9, NAGA, NAGLU, NAGPA, NAPSA, NCOA4, NDEL1, NEDD4, NEU1, NPC1, NPC2, NR4A3, PDPK1, PIK3C3, PIK3CD, PIK3CG, PIP4K2A, PIP4K2B, PIP4P1, PLA2G15, PLA2G3, PLEKHM1, PLEKHM2, PPT1, PPT2, PSAP, PSAPL1, PTGDR, PTGDS, RAB34, RAB3A, RAB7A, RAC2, RUBCNL, S100A13, SCARB2, SGSH, SLC11A1, SLC11A2, SLC17A5, SMPD1, SNAP23, SNAPIN, SNX16, SNX4, SORL1, SORT1, SPAG9, SPHK2, SQSTM1, STXBP1, STXBP2, SUMF1, SYK, SYTL4, TCIRG1, TFEB, TMEM106B, TPP1, TSLIG3A, UNC13D, VAMP7, VAMP8, VPS33A, VPS33B, VPS4A, ZFYVE16

Column: 10735_2025_10544_MOESM3_ESM.xlsx-Sheet1-Unnamed_13
Genes (6): CA9, CHUK, IKBKB, IKBKG, NFKB1, RELA

Column: 10735_2025_10544_MOESM3_ESM.xlsx-Sheet2-Unnamed_0
Genes (1213): AATF, ABCA2, ABCB9, ABCC1, ABL1, ABL2, ACAA2, ACACA, ACER2, ACKR3, ACO1, ACP2, ACP5, ACSF2, ACSL1, ACSL3, ACSL4, ACSL5, ACSL6, ACVR1, ACVR1B, ADGRE2, ADORA1, ADPRS, ADRA1A, ADRB2, AEN, AGA, AGT, AGTR2, AIFM1, AIFM2, AIM2, AIRE, AKR1C1, AKR1C2, AKR1C3, AKT1, ALOX12, ALOX15, ALOX5, AMBRA1, ANXA6, AP1B1, AP1G1, AP1M1, AP1M2, AP1S1, AP1S2, AP1S3, AP3B1, AP3B2, AP3D1, AP3M1, AP3M2, AP3S1, AP3S2, AP4B1, AP4E1, AP4M1, AP4S1, APAF1, APPL1, AR, ARF1, ARHGEF2, ARL6IP5, ARL8B, ARMC10, ARRB2, ARSA, ARSB, ARSG, ASAH1, ASAH2, ATF3, ATF4, ATF6, ATG101, ATG13, ATG14, ATG2A, ATG2B, ATG5, ATG7, ATM, ATP10B, ATP13A2, ATP2A1, ATP2A3, ATP5IF1, ATP5MC3, ATP6AP1, ATP6V0A1, ATP6V0A2, ATP6V0A4, ATP6V0B, ATP6V0C, ATP6V0D1, ATP6V0D2, ATP6V0E1, ATP6V0E2, ATP6V1A, ATP6V1B1, ATP6V1B2, ATP6V1C1, ATP6V1C2, ATP6V1D, ATP6V1E1, ATP6V1E2, ATP6V1G1, ATP6V1G2, ATP6V1H, ATP7A, ATP7B, AUP1, AVP, BACH1, BAD, BAG3, BAG5, BAG6, BAK1, BAX, BBC3, BCAP31, BCL10, BCL2, BCL2A1, BCL2L1, BCL2L10, BCL2L11, BCL2L12, BCL2L14, BCL2L2, BCL3, BCLAF1, BDKRB2, BDNF, BECN1, BID, BIK, BIRC2, BIRC3, BIRC6, BLK, BLOC1S1, BLOC1S2, BMF, BMP4, BMP5, BMPR1B, BNIP3, BNIP3L, BOK, BORCS5, BORCS6, BRCA1, BRCA2, BRSK2, BTK, C9orf72, CA9, CAAP1, CALCOCO2, CAMK2B, CAMKK2, CAMP, CAPN1, CAPN2, CAPNS1, CARS1, CASP1, CASP10, CASP12, CASP2, CASP3, CASP4, CASP5, CASP6, CASP8, CASP8AP2, CASP9, CAV1, CBL, CBS, CCAR2, CCK, CD14, CD164, CD24, CD27, CD28, CD300A, CD38, CD3E, CD44, CD5, CD63, CD68, CD70, CD74, CD84, CDC37, CDC42, CDH1, CDIP1, CDK5, CDK5R1, CDKN1A, CDKN2A, CDKN2D, CEBPB, CFLAR, CHAC1, CHCHD10, CHEK2, CHGA, CHMP1A, CHMP2A, CHMP2B, CHMP3, CHMP4A, CHMP4B, CHMP4C, CHMP5, CHMP6, CHMP7, CHUK, CIB1, CIDEB, CISD1, CISD2, CLEC16A, CLN3, CLN5, CLNK, CLTA, CLTB, CLTC, CLTCL1, CLU, COA8, COL2A1, CP, CPLX2, CPTP, CRADD, CREB3, CREB3L1, CRH, CRIP1, CRYAB, CS, CSF2, CSNK2A1, CSNK2A2, CTH, CTNNA1, CTNS, CTSA, CTSB, CTSC, CTSD, CTSE, CTSF, CTSG, CTSH, CTSK, CTSL, CTSO, CTSS, CTSV, CTSW, CTSZ, CTTN, CUL1, CUL2, CUL3, CUL4A, CUL5, CX3CL1, CX3CR1, CXCL12, CYBB, CYCS, CYLD, CYP1B1, DAB2IP, DAP, DAP3, DAPK1, DAPK2, DAPK3, DAPL1, DAXX, DBH, DCC, DCN, DDIAS, DDIT3, DDIT4, DDRGK1, DDX3X, DDX47, DDX5, DEDD, DEDD2, DEF8, DELE1, DEPDC5, DEPP1, DEPTOR, DHRSX, DIABLO, DIDO1, DLAT, DLD, DNAJA1, DNAJC10, DNASE2, DNASE2B, DNM1L, DPF2, DPP4, DRAM1, DRAM2, DYRK2, E2F1, E2F2, EDA2R, EEF1A1, EEF1A2, EIF2AK2, EIF2AK3, EIF2AK4, EIF4G1, EIF4G2, ELANE, ELAPOR1, ELL3, EMC2, ENO1, ENTPD4, EP300, EPHA2, EPM2A, EPO, ERBB3, ERCC4, ERCC6, ERN1, ERN2, ERO1A, ERP29, EXOC1, EXOC4, EXOC7, EXOC8, EYA1, EYA2, EYA3, EYA4, FADD, FADS2, FAF1, FAIM, FAIM2, FAM162A, FANCD2, FAS, FASLG, FASTK, FBH1, FBXL2, FBXO7, FBXW7, FDFT1, FDX1, FEM1B, FER, FERRY3, FES, FEZ1, FEZ2, FGA, FGB, FGF10, FGFR1, FGFR3, FGG, FGR, FHIT, FIGNL1, FIS1, FLCN, FNIP2, FOXF1, FOXK1, FOXK2, FOXO1, FOXO3, FSTL1, FTH1, FTL, FTMT, FUCA1, FXN, FYCO1, FYN, FZD5, FZD9, G0S2, G6PD, GAA, GAB2, GABARAP, GALC, GALNS, GAPDH, GATA1, GATA2, GATA4, GBA1, GCC2, GCLC, GCLM, GCSH, GDNF, GFAP, GFRAL, GGA1, GGA2, GGA3, GGCT, GHITM, GLA, GLB1, GLS, GLS2, GLUD1, GLUD2, GM2A, GNAI2, GNAI3, GNPTAB, GNPTG, GNS, GOLGA2, GOT1, GPER1, GPR137, GPR137B, GPSM1, GPX1, GPX4, GRINA, GSDMA, GSDMB, GSDMC, GSDMD, GSDME, GSK3A, GSK3B, GSKIP, GSS, GSTP1, GUSB, GZMB, HAX1, HDAC1, HDAC6, HERC1, HERPUD1, HEXA, HEXB, HGF, HGS, HGSNAT, HIC1, HIF1A, HINT1, HIP1, HIP1R, HIPK1, HIPK2, HMGB1, HMGB2, HMGCR, HMOX1, HNRNPK, HPS6, HRAS, HRK, HSBP1, HSP90AA1, HSPA1A, HSPA1B, HSPA8, HSPB1, HSPB8, HTR2B, HTRA2, HTT, HUWE1, HYAL1, HYAL2, HYOU1, ICAM1, IDS, IDUA, IFI16, IFI27, IFI27L1, IFI27L2, IFI6, IFNAR1, IFNAR2, IFNB1, IFNG, IFNGR1, IFNGR2, IGF1, IGF2R, IKBKB, IKBKE, IKBKG, IL10, IL10RA, IL12A, IL13, IL13RA2, IL18, IL19, IL1A, IL1B, IL2, IL20RA, IL33, IL4, IL4R, IL6, IL6R, IL7, INCA1, ING2, ING5, INHBA, INHBB, INS, IREB2, IRF1, IRF2, IRF9, IRGM, ITGA6, ITGAM, ITGAV, ITM2C, ITPR1, ITPRIP, IVNS1ABP, JAK1, JAK2, JAK3, JMY, JUN, KAT5, KAT8, KDM1A, KDM4A, KDR, KEAP1, KIF1B, KIF25, KIT, KITLG, KLHL22, KLHL3, KRT18, KRT8, KXD1, LACRT, LAMP1, LAMP2, LAMP3, LAMTOR1, LAMTOR2, LAMTOR3, LAMTOR4, LAMTOR5, LAPTM4A, LAPTM4B, LAPTM5, LARP1, LAT, LAT2, LCK, LEP, LEPR, LGALS12, LGALS3, LGALS8, LGALS9, LGMN, LIAS, LIPA, LIPT1, LPCAT3, LRRK2, LRSAM1, LTBR, LY96, LYN, LZTS1, M6PR, MADD, MAEL, MAGEA3, MAN2B1, MANBA, MAP1LC3A, MAP1LC3B, MAP1LC3C, MAP2K5, MAP3K5, MAP3K7, MAP6, MAPK15, MAPK3, MAPK7, MAPK8, MAPK8IP1, MAPK8IP2, MAPK9, MAPT, MARCHF7, MAZ, MCL1, MCOLN1, MDM2, MEFV, MELK, MET, MFF, MFN2, MFSD8, MIA, MID2, MIF, MILR1, MKNK2, MLH1, MLKL, MLLT11, MLST8, MMP1, MMP9, MNT, MOAP1, MPO, MPV17L, MRGPRX2, MSH2, MSH6, MSX1, MT1G, MT3, MTCL1, MTCL2, MTCL3, MTDH, MTF1, MTM1, MTMR3, MTMR4, MTMR8, MTMR9, MTOR, MUC1, MUL1, MYBBP1A, MYH14, MYH9, NACC2, NAGA, NAGLU, NAGPA, NANOS3, NAPSA, NBN, NCK1, NCK2, NCOA4, NDEL1, NDUFA13, NDUFS3, NEDD4, NEU1, NFATC4, NFE2L2, NFKB1, NFS1, NGF, NGFR, NHERF1, NKX3-1, NLE1, NLRC4, NLRP1, NLRP2, NLRP3, NLRP6, NLRP7, NME5, NMT1, NOC2L, NOD1, NOD2, NOG, NOL3, NONO, NOS3, NOX1, NPC1, NPC2, NPRL2, NQO1, NR4A2, NR4A3, NRBP2, NUPR1, OGG1, OPA1, OPTN, ORMDL3, OSBPL7, OTUB1, P2RX4, P2RX7, P4HB, PADI4, PAFAH1B2, PAK2, PAK5, PARK7, PARP1, PARP2, PAWR, PCBP1, PCBP2, PCGF2, PDCD10, PDCD5, PDCD6, PDHA1, PDHB, PDIA3, PDK1, PDK2, PDPK1, PDX1, PEA15, PEBP1, PELI3, PERP, PF4, PGAM5, PGD, PHB2, PHF23, PHIP, PHKG2, PHLDA3, PIAS4, PIDD1, PIH1D1, PIK3C2A, PIK3C3, PIK3CA, PIK3CB, PIK3CD, PIK3CG, PIK3R1, PIK3R2, PIM2, PINK1, PIP4K2A, PIP4K2B, PIP4K2C, PIP4P1, PJVK, PLA2G15, PLA2G3, PLA2G4A, PLAGL2, PLAUR, PLCG1, PLEKHF1, PLEKHM1, PLEKHM2, PLK2, PLK3, PLSCR3, PMAIP1, PML, POLB, POLDIP2, POU4F1, POU4F2, PPARD, PPIA, PPID, PPIF, PPM1F, PPP1CA, PPP1R13B, PPP1R15A, PPP2R1B, PPP3CC, PPP3R1, PPT1, PPT2, PRDX2, PRELID1, PRKAA1, PRKAA2, PRKAB1, PRKAB2, PRKACA, PRKAG1, PRKAG2, PRKAG3, PRKCA, PRKCD, PRKD1, PRKDC, PRKN, PRKRA, PRNP, PRODH, PROM2, PSAP, PSAPL1, PSEN1, PSMD10, PSME3, PTEN, PTGDR, PTGDS, PTGIS, PTGS2, PTH, PTPMT1, PTPN1, PTPN2, PTPN22, PTPRC, PTTG1IP, PYCARD, QARS1, QSOX1, RAB34, RAB39B, RAB3A, RAB3GAP1, RAB3GAP2, RAB7A, RAB8A, RAC2, RACK1, RAF1, RALB, RASIP1, RB1, RB1CC1, RBCK1, RELA, RET, RETREG1, RETREG3, RFFL, RHEB, RHOA, RHOT1, RHOT2, RIPK1, RIPK2, RIPK3, RMC1, RNF146, RNF152, RNF183, RNF186, RNF31, RNF34, RNF41, RNF5, ROCK1, RPL11, RPL26, RPL8, RPS27L, RPS3, RPS6KB1, RPS7, RPTOR, RRAGA, RRAGB, RRAGC, RRAGD, RRP8, RTKN2, RTL10, RUBCN, RUBCNL, RUFY4, S100A13, S100A8, S100A9, SAT1, SAT2, SCAF11, SCARB2, SCFD1, SCG2, SCN2A, SCOC, SCRT2, SEC22B, SELENOK, SELENOS, SENP1, SEPTIN4, SERINC3, SERPINE1, SESN1, SESN2, SESN3, SFN, SFPQ, SFRP1, SFRP2, SGMS1, SGPL1, SGPP1, SGSH, SH3BP4, SH3GLB1, SH3RF1, SHARPIN, SHH, SHISA5, SIAH1, SIAH2, SIRT1, SIRT2, SIVA1, SKIL, SLC11A1, SLC11A2, SLC17A5, SLC1A5, SLC25A5, SLC31A1, SLC35F6, SLC38A9, SLC39A14, SLC39A8, SLC3A2, SLC40A1, SLC7A11, SLC8A1, SMAD3, SMCR8, SMG1, SMPD1, SNAI1, SNAI2, SNAP23, SNAPIN, SNCA, SNRNP70, SNW1, SNX16, SNX32, SNX4, SNX5, SNX6, SOD1, SOD2, SORL1, SORT1, SP100, SPAG9, SPATA2, SPHK2, SPTLC1, SPTLC2, SQLE, SQSTM1, SRC, SREBF1, SREBF2, SRPX, SST, SSTR3, STAT1, STAT2, STAT3, STAT4, STAT5A, STAT5B, STAT6, STBD1, STEAP3, STING1, STK11, STK24, STK25, STK3, STK4, STRADB, STUB1, STX4, STXBP1, STXBP2, STYXL1, SUMF1, SUPT5H, SVIP, SYK, SYNPO2, SYTL4, SYVN1, TAB2, TAB3, TAF9, TAF9B, TBC1D14, TBC1D25, TBK1, TCF7L2, TCIRG1, TERT, TEX264, TF, TFDP1, TFDP2, TFEB, TFPT, TFRC, TGFB1, TGFB2, TGFBR1, THBS1, TICAM1, TICAM2, TIGAR, TIMM50, TIMP3, TIRAP, TLK2, TLR3, TLR4, TM2D1, TMBIM1, TMBIM6, TMC8, TMEM102, TMEM106B, TMEM109, TMEM117, TMEM14A, TMEM150A, TMEM150B, TMEM150C, TMEM161A, TMEM39A, TMEM39B, TMEM59, TNF, TNFAIP3, TNFRSF10A, TNFRSF10B, TNFRSF10C, TNFRSF12A, TNFRSF1A, TNFRSF1B, TNFRSF25, TNFSF10, TNFSF12, TOMM7, TOPORS, TP53, TP53BP2, TP53INP1, TP53INP2, TP63, TP73, TPCN1, TPCN2, TPD52L1, TPP1, TPT1, TRADD, TRAF1, TRAF2, TRAF5, TRAF7, TRAP1, TREM2, TRIAP1, TRIB3, TRIM13, TRIM14, TRIM21, TRIM22, TRIM27, TRIM32, TRIM34, TRIM38, TRIM39, TRIM5, TRIM6, TRIM65, TRIM68, TRIM8, TRIML1, TRIML2, TRPM7, TSC1, TSC2, TSLIG3A, TSPO, TXNDC12, TYK2, TYROBP, UACA, UBA5, UBB, UBE2K, UBE4B, UBQLN1, UBQLN2, UBQLN4, UCHL1, UFC1, UFL1, UFM1, ULK1, UMOD, UNC13D, UNC5B, URI1, USP10, USP13, USP21, USP28, USP30, USP33, USP36, USP47, UVRAG, VAMP7, VAMP8, VDAC1, VDAC2, VDAC3, VNN1, VPS13C, VPS13D, VPS26A, VPS26B, VPS33A, VPS33B, VPS35, VPS4A, WAC, WASHC1, WDFY3, WDR24, WDR35, WDR41, WDR6, WDR81, WIPI2, WNT4, WWOX, XBP1, XIAP, YAP1, YBX3, YWHAB, YWHAE, YWHAG, YWHAH, YWHAQ, YWHAZ, ZBP1, ZC3H12A, ZC3HC1, ZDHHC3, ZEB1, ZFYVE16, ZKSCAN3, ZMPSTE24, ZMYND11, ZNF205, ZNF385A, ZNF385B, ZNF622, ZSWIM2
